Paper: PMC4459700
Gene lists read by software from the paper's tables and supplementary files (Rummagene). Names were converted to human gene symbols, whatever the organism studied; row order is not kept.

Column: pone.0128854.s001.xlsx-gr1_genes-Unnamed_0
Caption: with a set of 110 genes in total. See Complete lists of canonical variables (**S1 Data**)  Tabular data in Excel format.Complete lists of canonical variables. Supplementary data set lists all canonical variables identified as well as highly correlated (>0.7) genes and metabolites excluded prior analysis. Each sheet corresponds to either metabolite or gene data of particular group.(XLSX)  Click here for additional data file
Genes (20): CYP8B1 NR1I2 VDR TFAP2A VLDLR PLTP FABP6 CYP7A1 UCP3 RXRG APOB RXRA PPARA PSMB10 BCL3 SCARB1 CPT1A CDKN1A APOA1 RARB

Column: pone.0128854.s001.xlsx-gr1_genes-Highly_correlated_pairs_in_g1_genes
Genes (41): FOS BCL3 PPARG UCP2 NOS2 LDLR VDR RXRA LPIN1 TFAP2A PON1 FAS RXRG SCARB1 ABCB4 PPARD UCP3 SLC10A1 ACACB NR4A2 FABP1 PLTP CPT2 LPL PPARA ABCB11 RARA NR1H3 APOE NR1H4 PEX11A PTPN6 NR1H2 NR1I2 CPT1A CYP8B1 FABP2 CYP27A1 NR4A1 ACADM FABP6

Column: pone.0128854.s001.xlsx-gr1_genes-Unnamed_5
Genes (39): CYP8B1 ABCA1 BCL3 CPT2 SLC10A1 FABP6 NR4A2 NR1H3 RARA ACACB ABCB4 PPARG APOC3 NR1H2 LPIN1 NOS2 FABP1 NR1H4 PEX11A PTPN6 UCP3 PON1 ABCB11 PPARA CDKN1A PPARD ACADM APOE FOS CYP27A1 DBI CPT1A LPL LDLR SCARB1 FABP2 UCP2 NR4A1 FAS

Column: pone.0128854.s001.xlsx-g2_genes-Unnamed_0; pone.0128854.s001.xlsx-g3_genes-Unnamed_0
Genes (21): CYP8B1 RARB APOA1 CPT1A CYP26A1 RXRG PPARA HADHB TFAP2A UCP3 APOB VDR FABP6 PSMB10 SCARB1 PLTP NR1I2 VLDLR CDKN1A RXRA CYP7A1

Column: pone.0128854.s001.xlsx-g2_genes-Highly_correlated_pairs_in_g2_genes; pone.0128854.s001.xlsx-g3_genes-Highly_correlated_pairs_in_g_genes
Genes (37): HADHB FAS CPT2 FABP2 RARA UCP3 ABCB11 NR4A1 ACOX1 FABP1 CYP27A1 FOS APOE SCARB1 UCP2 VDR PPARG LPL PON1 SLC10A1 FABP6 RXRG NOS2 NR4A2 PPARD ABCB4 RXRA PTPN6 CYP27B1 DBI LPIN1 PEX11A NR1H3 NRF1 LDLR NR1H4 CYP24A1

Column: pone.0128854.s001.xlsx-g2_genes-Unnamed_5
Genes (53): ACACB TMPO PPARD CPT2 LPL ABCA9 ACACA FABP2 ABCA5 ACAT1 NRF1 ABCA8 ABCA4 NOS2 ABCA2 RARA FABP1 ABCA6 ABCA12 NR1H3 LDLR ACAT2 UCP2 NR1H2 ACADM PPARG PEX11A CYP27A1 FAS APOC3 FOS APOE ABCB11 DBI ABCB4 NR4A1 SLC10A1 CYP27B1 BAAT AATF BCL3 ABCA13 CYP24A1 ABCA10 PTPN6 ABCA3 LPIN1 PON1 ABCA1 NR1H4 NR4A2 ABCA7 ACOX1

Column: pone.0128854.s001.xlsx-g3_genes-Unnamed_5
Genes (41): ABCB4 SLC10A1 LPL NR4A1 APOC3 NRF1 NR4A2 PPARG DBI FAS ACADM ACACB LPIN1 ACAT1 PEX11A FABP2 PPARD ABCB11 ACAT2 PON1 NR1H4 FOS AATF APOE NOS2 BCL3 TMPO CPT2 PTPN6 BAAT NR1H3 ACOX1 CYP27B1 CYP27A1 LDLR ABCA1 CYP24A1 RARA FABP1 ACACA UCP2

Column: pone.0128854.s001.xlsx-gr4_genes-Unnamed_0
Genes (14): ECI2 HMGCR ABCC2 FAT1 GK MT-CO2 GLUL ALDH3A1 ABCB8 MTR LPIN3 LPIN2 PDK4 PRG4

Column: pone.0128854.s001.xlsx-gr4_genes-Highly_correlated_pairs_in_g4_genes
Genes (15): SLC22A5 H6PD COL2A1 FAT1 ST3GAL4 ABCB8 ABCC2 ABCC6 GSTM1 HMGCR TRA2B MTHFR LY6D G6PC1 ECI2

Column: pone.0128854.s001.xlsx-gr4_genes-Unnamed_5
Genes (19): THRSP NR1I3 TRA2B LY6D ABCC6 ELOVL6 H6PD SLC22A5 CBS SSX2IP ST3GAL4 GSTM1 MTHFR CIDEA G6PC1 HMGCR ADSS1 MT-CO1 COL2A1

Column: pone.0128854.s001.xlsx-ALL_genes-Unnamed_0
Genes (95): SLC22A5 ACADM HADHB ADSS1 NR4A1 ECI2 NRF1 PPARG LPL THRSP CYP27B1 RXRA GK G6PC1 RXRG ABCB8 PLTP LPIN1 NR4A2 PON1 NR1I2 PEX11A HMGCR FAS FABP2 FABP1 GLUL ELOVL6 PDK4 MT-CO1 CIDEA VLDLR NR1H2 ST3GAL4 ACACA TMPO H6PD CPT1A DBI FAT1 PPARA FOS FABP6 CPT2 NR1H3 ABCA1 TFAP2A RARB CDKN1A RARA BCL3 CYP7A1 ACACB TRA2B ACAT2 UCP2 ABCC6 CBS ABCB11 ABCB4 PPARD ALDH3A1 GSTM1 LPIN2 NR1I3 CYP27A1 ABCC2 CYP24A1 PTPN6 PRG4 APOE SCARB1 PSMB10 LY6D MT-CO2 MTHFR SSX2IP NOS2 VDR APOB ACAT1 MTR LPIN3 SLC10A1 APOA1 CYP26A1 CYP8B1 AATF LDLR COL2A1 UCP3 ACOX1 BAAT APOC3 NR1H4
